Paper: PMC7443001
Source: Rummagene, which extracts columns of genes from supplementary tables. Genes are given as human symbols even where the study used another organism, and not in the table's order.

Column: BMRI2020-8496872.nxml--Gene_name
Caption: genes, were involved in the MAPK signaling pathway when compared with the IC group (**Table 1**)  List of 38 DEGs in the ileum of C. perfringens type C-infected piglets and involved in the MAPK signaling pathwayMKNK2PDGFAFLNCGADD45GTAB1MAPK8TRAF2PPM1AFGFR1FGFR4IKBKGTRADDDUSP10STK3ARRB2FASDUSP6IL1AELK4MAPKAPK5MEF2CFOSRASA2MYCTP53IL1B1FGF19RASGRP1AKT2BRAFCHUKMAP3K13MAPK1MECOMPAK1PPP3CBRPS6KA3NFKB1
Genes (37): FGF19, FAS, TRADD, PDGFA, GADD45G, MEF2C, MAPK1, STK3, TP53, AKT2, RPS6KA3, DUSP6, CHUK, PPM1A, IL1A, NFKB1, MAPKAPK5, MKNK2, IKBKG, MAP3K13, ARRB2, TRAF2, MAPK8, TAB1, FLNC, RASGRP1, FOS, DUSP10, FGFR1, PAK1, RASA2, ELK4, MYC, BRAF, PPP3CB, MECOM, FGFR4
